Paper: PMC7060350
Source: Rummagene, which extracts columns of genes from supplementary tables. Genes are given as human symbols even where the study used another organism, and not in the table's order.

Column: 41467_2020_15022_MOESM5_ESM.xlsx-Sheet1-Unnamed_11
Caption: and perturbational assays (bottom). (1) HiChIP can be used to identify active chromatin regions (H**3**)  Supplementary Data 3
Genes (30): BATF CEBPB CREB1 CTCF EBF1 ELF1 FOS FOXO1 FOXP1 GATA1 GATA3 IRF1 LYL1 MAX MEF2A MYB NFYA NR3C1 PAX5 PLAG1 RUNX1 RUNX3 SPI1 STAT1 TAL1 TCF12 TCF3 TCF4 ZBTB7A ZNF143
